Gene lists read by software from the paper's tables and supplementary files (Rummagene). Names were converted to human gene symbols, whatever the organism studied; row order is not kept.

Genes (5): IL22, IL17A, IL4, IL9, IL10
Column: fimmu-09-00845.nxml--Unnamed_0
Caption: increased levels of cytokine-producing cells during mobilization with G-CSF (Figure 3; Tables 4 and **5**)  Effect of stem cell mobilization with granulocyte colony-stimulating factor (G-CSF) on healthy donor B and CD3−19− cell intracellular cytokine production (n = 22)CytokineIFNγIL10IL17TGFβIL4IL9IL22

Paper: PMC5941969
